Paper: PMC13746789
Gene lists read by software from the paper's tables and supplementary files (Rummagene). Names were converted to human gene symbols, whatever the organism studied; row order is not kept.

Column: AN-OLF-D6AN01090C-s001.pdf-1-S17
Genes (12): FAU RPS23 RPS18 RPS19 RPS20 RPS28 RPS26 RPS25 RPS27 RPS29 RPS24 RPS21
